Paper: PMC11292014
Source: Rummagene, which extracts columns of genes from supplementary tables. Genes are given as human symbols even where the study used another organism, and not in the table's order.

Column: 41598_2024_68568_MOESM1_ESM.docx-0-Gene_name
Genes (53): AAMDC, ACADS, ACADVL, ACSS1, AGL, AIFM1, AKR1B1, ALDH1L1, ALDH2, ANK3, APCS, APOE, ATP5PD, BCAT2, C4A, CAVIN4, CCT4, CES2, CKB, DDT, DHRS7B, DIABLO, EDF1, EIF3F, GHITM, GPD1, GSTT1, HIGD1A, HSD17B12, IDH1, LAMB1, LONP1, MAP2K3, MAPK1, NAXD, NXN, OLA1, ORM1, PLIN4, PRKRA, PROB1, PSMA2, PSMA6, PSMC2, PSMC4, RAB5B, RPN2, RPS6, RRAS2, SAR1B, TMEM11, TXNL1, UCHL1

Column: 41598_2024_68568_MOESM1_ESM.docx-1-Gene_name
Genes (64): ACADS, AK2, AKR1B1, ALDH2, ANK3, APEX1, ATP5PD, BCAT2, CAND2, CAVIN4, CHMP4B, CKB, CUTA, DHRS7C, DNM1L, EDF1, EHBP1L1, EIF4B, EPHX1, EPRS1, FAH, FN3K, GPD1, GPT, HIGD1A, IDI2, IMPA2, LAMB2, LMOD3, MAP2K3, MAPK1, MCCC2, MICOS13, NAXD, NDUFB6, NDUFS8, NEK7, NXN, OXSR1, PCBD1, PCMT1, PDCD5, PDHX, PDLIM1, PLIN4, PROB1, PSMA2, PSMC2, PSMC4, RAB5B, RPL18, RPL30, RPS6, RRAS2, RYR1, SAR1B, SLC25A12, SLC25A42, SMTNL1, SYPL2, TMT1A, TUBB6, TXNRD1, YWHAH

Column: 41598_2024_68568_MOESM1_ESM.docx-2-Gene_name
Genes (47): AAMDC, ACADVL, ACSS1, AGL, APCS, APOC1, APOE, ATP5F1D, BCAT2, CAPZA2, CAVIN1, CES2, CP, EEF1D, EIF2S1, EIF3F, FABP4, FAH, GSN, GSTT1, GYS1, HHATL, HMGB1, IMPA1, LAMB1, LONP1, MCEE, NDUFB3, PCBD1, PDCD5, PGD, PLIN4, PRKRA, PROB1, PSMA6, PSMD11, RAB5B, RPL13, RPL24, RPN2, RPS12, RPS5, RPS6, SLC25A42, TMEM11, TXNL1, UCHL1

Column: 41598_2024_68568_MOESM1_ESM.docx-4-Gene_name
Genes (175): ABHD10, ABHD14B, ACAA1, ACAD8, ACADSB, ACSS1, ACTN3, ALDH3A2, AMPD1, ANK3, AP2B1, APEX1, APOE, ATAD3A, ATL2, ATP6V1B2, BCAT2, BLVRA, BPGM, BSG, C4B, CAMK2D, CARNS1, CAV1, CAVIN4, CDC37, CHMP4B, CNDP2, COASY, COX7C, CPNE3, CRKL, CUTC, DDX19A, DHRS7B, DIABLO, DNPH1, DUSP29, ECHDC3, EDF1, EHBP1L1, EIF1AX, EIF1AY, EIF3A, EIF3J, EIF3M, EPB41, ERAP1, FECH, FN3K, GCSH, GET3, GGCT, GMPR, GPS1, GSR, H1-0, H6PD, HDDC2, HIGD1A, HMBS, HNRNPA3, HNRNPC, HNRNPCL1, HNRNPCL2, HNRNPCL3, HNRNPD, HPRT1, HSD17B12, HSP90B1, IMPA1, ITIH4, LMOD2, LONP1, LYRM7, MAN2C1, MAP2K3, MAPK1, MAPK12, MCCC2, MCEE, MICOS13, MLIP, MSN, MT-ATP8, MT-ND2, MTX2, MYBPH, NAXD, NEDD8, NEK7, NIF3L1, NPM1, PAFAH1B2, PALLD, PANK4, PCBD1, PCCA, PDAP1, PDCD5, PDXK, PERM1, PGD, PGLS, PGPEP1, PGRMC2, PLAA, PLN, PPP1R7, PRKAB2, PRKRA, PRMT1, PROB1, PRR33, PSMC2, PSMD11, PSME2, PSMF1, PTGES3, PYURF, RAB21, RAB5B, RASA4, RASA4B, RNF170, RPL10, RPL13, RPL17, RPL27, RPL28, RPL37A, RPL5, RPS12, RPS13, RPS20, RPS21, RPS26, RPS6, RRAS2, S100A4, SAR1A, SERBP1, SLC16A1, SLC25A42, SLC29A1, SLC37A4, SLMAP, SMTNL2, SNRPB, SNRPN, SNTB1, SRP14, STAC3, STIM1, STRAP, SUN2, TARDBP, TCP1, TFAM, TMA7, TMA7B, TMEM11, TMEM126A, TMX4, TPP1, TPP2, TRDN, TRIP10, TSPO, TUBB6, TXNL1, UBE2L3, VPS28, XPO1, YWHAH

Column: 41598_2024_68568_MOESM1_ESM.docx-5-Gene_name
Genes (30): ADH1B, AHSP, ALDH7A1, ANK1, CFB, CHMP2A, CLYBL, COMTD1, DPT, DPYSL2, EPB42, FGG, GART, HBQ1, HNRNPU, IDI1, ITIH1, MCCC1, PSMA4, RAB2A, RPL21, SLC2A1, SMTN, SNCA, TACO1, TIMM44, TMT1A, TUBB2A, TUBB2B, TXN2

Column: 41598_2024_68568_MOESM1_ESM.docx-6-Gene_name
Genes (76): ACAA1, ACSS1, AHSP, ANK1, ANK3, APOB, APOC1, APOE, ATL2, BLVRA, BPGM, C4A, C4B, CFB, CHMP4B, CLYBL, CRIP1, CRKL, DCN, DPYSL2, DUSP29, EPB41, EPB42, F2, FGA, FGB, FGG, FLNA, FN1, FTH1, GET3, GPS1, HMBS, HNRNPC, HNRNPCL1, HNRNPCL2, HNRNPCL3, IDI1, IMPA1, ITIH4, KRT1, KRT10, KRT2, KRT5, LYRM7, MCEE, MLEC, MT-ND2, MYH11, NIF3L1, NT5C1A, PALLD, PCBD1, PGD, PPP1R7, PRELP, RASA4, RASA4B, RPL21, RPL28, RPS6, S100A13, SLC29A1, SLC2A1, SMTN, SNCA, SORD, SPTA1, STIM1, TAGLN, TPSAB1, TPSB2, TRDN, TXN2, UCHL1, VPS28

Column: 41598_2024_68568_MOESM1_ESM.docx-7-Gene_name
Genes (89): ABHD10, ACADSB, ACTA2, ACTN3, ALDH3A2, ALDH7A1, ANK3, ANXA1, APOC1, ATL2, ATP6V1B2, BCAT2, C4A, CARNS1, CAV1, CAVIN4, CKB, CNDP2, CRIP1, DDX19A, DIABLO, DPT, DUSP29, FABP4, GCSH, GET3, GGCT, GPX3, H2BC12, H2BC12L, H2BC13, H2BC14, H2BC15, H2BC18, H2BC4, H2BC5, H2BC9, H6PD, HDDC2, HNRNPC, HNRNPCL1, HNRNPCL2, HNRNPCL3, HNRNPD, HSP90B1, KRT2, LMOD2, MAPK1, MAPK12, MSN, MT-ND2, MYBPH, MYH11, MYL6, NAXD, NEK7, NPM1, PAFAH1B2, PCBD1, PCCA, PDXK, PMP2, PPP1R7, PTGES3, RASA4, RASA4B, RNF170, RPL21, RPL24, RPL27, RPL37A, RPS26, RRAS2, S100A13, S100A4, SLC25A42, SLMAP, SNRPB, SNRPN, SNTB1, SRP14, STRAP, TAGLN, TMA7, TMA7B, TRDN, TUBB6, UBE2L3, YWHAH

Column: 41598_2024_68568_MOESM1_ESM.docx-8-Gene_name
Genes (7): COMTD1, DCN, DPYSL2, KRT5, OGN, PRELP, UCHL1

Column: 41598_2024_68568_MOESM1_ESM.docx-9-Gene_name
Genes (44): ABHD10, ACADSB, ACTN3, ALDH3A2, ALDH7A1, ATP6V1B2, BCAT2, CARNS1, CAV1, CAVIN4, CNDP2, COMTD1, DDX19A, DIABLO, DPT, GCSH, GGCT, H6PD, HDDC2, HNRNPD, HSP90B1, LMOD2, MAPK1, MAPK12, MSN, MYBPH, NAXD, NEK7, NPM1, PAFAH1B2, PCCA, PDXK, PTGES3, RNF170, RPL27, RPL37A, RPS26, RRAS2, S100A4, SLC25A42, SLMAP, SNRPB, SNRPN, YWHAH

Column: 41598_2024_68568_MOESM1_ESM.docx-11-Gene_name
Genes (47): ABCF1, ACADS, ADH1B, ANXA4, ATP5F1B, ATP5PD, CAND1, CAP1, CHMP4B, CKM, CMBL, DLD, DUSP3, EIF5, FBN1, FGG, FTH1, GLO1, GLRX, GMPR, IDH1, KPNA4, LMOD3, LRPPRC, MPI, MT-ATP8, MT-CO2, NAXD, NDUFC2, NT5C1A, NXN, OXSR1, PCBD1, PRKAR2A, PSMC2, PYURF, RAB21, RPL30, RPLP2, RPS15A, RPS19, SLC16A3, SLC25A12, STBD1, TALDO1, TNNC1, YWHAG

Column: 41598_2024_68568_MOESM1_ESM.docx-12-Gene_name
Genes (17): CAP1, DLD, DUSP3, EHBP1L1, FGG, GMPR, MT-ATP8, NXN, PDLIM1, PFKM, RAB21, RPLP2, RPS12, SLC16A3, TALDO1, TIMM44, TUBB4B

Column: 41598_2024_68568_MOESM1_ESM.docx-13-Gene_name
Genes (39): ACADSB, ACSL3, ALDH2, ALDH4A1, ANK3, APOA1, CAB39, CAP1, CAPN3, CCT5, CKB, COPS5, DLD, DNAJA2, DUSP3, EHBP1L1, FBP2, GMPR, HPX, HSPG2, MT-ATP8, MTPN, MYL6B, NRAP, PDLIM1, PFKM, PPA1, RAB21, RNH1, RPS12, S100A4, SLC16A3, SMPX, TALDO1, TGM2, TIMM44, TTR, TUBB4B, XPO1

Column: 41598_2024_68568_MOESM1_ESM.docx-14-Gene_name
Genes (42): ACAA2, ADH5, AGL, AKR1A1, ALDH9A1, APCS, ATIC, ATP5PO, CCT8, CFL1, COXFA4, DAG1, DUSP3, EEF1G, EHBP1L1, ENDOD1, ETFDH, FBP1, FGG, KRT5, LUM, MAP2K1, NDUFS2, NDUFS5, NXN, PDLIM1, PFKM, PRDX1, PRDX2, RACK1, RDX, RNPEP, RPL5, RPL6, RPLP2, RPS12, SLC25A4, TAGLN, TALDO1, TIMM44, TLN2, TUBB4B
